Paper: PMC2844830
Gene lists read by software from the paper's tables and supplementary files (Rummagene). Names were converted to human gene symbols, whatever the organism studied; row order is not kept.

Column: zdb829.nxml--Unnamed_0
Caption: also measured adipose tissue mRNA levels of several target genes of SIRT1 and PGC-1α (**Table 2**)  Pearson correlations between adipose tissue mRNA expression of SIRT1 and PGC-1α with adipose tissue mRNA expression of genes regulating mitochondrial function (n = 81)PGC-1βNRF1ERRαTFAMNDUFA2CYCSCOX4I1ATP5G1SOD1SOD2CAT
Genes (9): ATP5MC1, CAT, COX4I1, CYCS, NDUFA2, NRF1, SOD1, SOD2, TFAM
